Gene lists read by software from the paper's tables and supplementary files (Rummagene). Names were converted to human gene symbols, whatever the organism studied; row order is not kept.

Genes (314): CD3D, PLEK, BCL2A1, PDCD1LG2, KRT14, CLEC12A, CYTIP, CCR5, CXCR6, SPIC, CD79A, HLA-DOB, HOXA7, PYHIN1, NLRP13, CCL13, IL21, TMEM35A, HLA-DQB1, CPNE5, NCKAP1L, ABCA10, ICOS, SYT8, CD96, IKZF1, KLRC1, FAT2, LAX1, THEMIS, HOXA4, FCRL3, NCF1, PRDM1, TLR8, TBC1D10C, MAB21L1, CCL25, ITGB7, CEP128, GTSF1, GZMM, TRH, NFAM1, IGLL5, CTSW, APOBEC3G, GZMB, ETV3L, SULT1C2, KIR2DL4, TFEC, KLRK1, HLA-DRA, KCNJ16, ADGRG5, SAMD5, CXCL10, PRX, GDPD4, OSR1, MIA, KLRC4-KLRK1, TMEM215, IL21R, KLRD1, PRKCQ, LOC102724971, LEFTY2, NEUROG2, SIT1, PLP1, DNAJC5B, GBP4, GDAP1L1, SYN2, NRSN1, PAX2, CSN1S1, SEL1L3, CTSS, HLA-DRB1, KY, GFI1, SP140, P2RX5, FASLG, WARS1, OPRPN, KLHL6, TAP1, NPAS3, SLC7A10, PTCRA, CXCL9, GRIA4, MZB1, SFRP1, HLA-DMB, SLC16A11, CAPZA3, GPR25, CD74, MIXL1, CD247, CCR4, LYLDT1, LRRC3B, RGR, PIM2, NKG7, ROPN1B, CTLA4, WFIKKN2, SMYD1, IL2RA, C6orf15, HTRA4, CST7, NPAS4, CD2, HLA-DQA1, KCNA3, SCN2B, GNLY, FOXC2, CD300LG, TRMT9B, FGF20, NELL1, CNTNAP3B, NUGGC, ECRG4, CD3G, DERL3, HOXA2, CD27, SCN4A, PDE1C, C10orf90, CD8A, PRKCG, TENT5C, POU2AF1, SLA2, PTPRN, PLA2G2D, BTLA, IGF2, PLD5, VEGFD, PNMA8C, MEI1, TRIM67, PTPRC, IGFN1, CLDN19, TIFAB, SLC17A7, KIR3DL2, LOC102723407, AIM2, CDH19, LCK, ITK, CCR8, IL10RA, P2RX1, TCL1A, SLC5A5, DBX2, SLC7A3, PIK3CG, DPP6, WIF1, CCL4, PNOC, ADA2, LTB, CSF2RB, DAZL, SPHKAP, GZMH, FOXI3, CD8B, FCRL2, PTPN7, WNT10A, KLRC4, NCR1, P2RY10, MGAM, FMN2, CYBB, IL12RB1, EOMES, TCN1, TNIP3, IGFLR1, CPA1, IGSF6, RAC2, BHLHA15, TIGIT, PAK5, MEP1A, TEX11, TRAT1, NOVA1, CLEC4E, UBD, HPSE2, EPYC, CD19, CSF2, ATP1A2, CCR2, ZBED2, CD1B, TMEM59L, TMEM132C, TAGAP, COL6A5, IL2RB, LYZ, LAMP3, TNFRSF9, ZC3H12D, IGSF1, PRF1, CD5, XCL1, CCL5, CIBAR2, SH2D1A, KLK10, GBP5, FAXDC2, SLAMF1, PTAFR, CD274, CLEC6A, PTPN22, KCNMB2, PDK1, IRF1, HS3ST4, HSPB6, IDO1, CRYAB, GZMA, TCEAL5, KRT31, SNX20, CHIT1, KLRC2, KLK7, PTPRCAP, TMIGD2, GPR171, SLITRK3, PYDC1, TBR1, TNFRSF17, HLA-DOA, IRF4, SOX10, PRPH, PENK, HLA-DQB2, TRABD2B, GBP1, CCL18, KCNN3, IL2RG, KLK6, SIRPG, SCN4B, INSYN2B, HLA-DQA2, TAS1R3, FUT7, NCOR2, FCRLA, CXCR3, GZMK, GALR1, ETV7, SLAMF8, SLC2A6, CHST9, PDCD1, CLEC12B, TPTE2, C16orf54, IFNG, IRX1, RNF186, SCUBE2, DCDC2, FGF10, CD7, SLAMF7, FCRL5, CACNA1G, ADAMDEC1, LILRB4, KLK2, SLAMF6, STUM, ZBP1, SYSRN, GPR174, CD38
Column: 41467_2023_42635_MOESM7_ESM.xlsx-Supplementary_data_31-symbol
Caption: gene set variation analysis (GSVA) tool42 in the two studies (Fig. 5, Supplementary data **21**)  Supplementary Data 21−31

Paper: PMC10624889
